Paper: PMC11020147
Gene lists read by software from the paper's tables and supplementary files (Rummagene). Names were converted to human gene symbols, whatever the organism studied; row order is not kept.

Column: JHA2-5-333-s001.docx-0-ABCB1
Genes (55): ADGRA2, AMER1, ATR, BCL10, BCR, BRD3, CBL, CDC73, CDKN1B, CKS1B, CSF1R, CYP2B6, DDX3X, DST, EPHB4, ERG, EXT2, FAS, FLI1, FOXP1, GDNF, GUCY2F, HRAS, IKZF1, IRF4, JUN, KLF6, LRIG3, MAP2K1, MBD1, MLLT10, MTOR, MYH11, NFE2L2, NPM1, PALB2, PDGFRA, PIK3CG, PMS2, PRKAR1A, PTEN, RAD51D, RHBDF2, RSPO2, SDHA, SGK1, SLC45A3, SNCAIP, SRSF2, TAF1L, TET1, TMEM127, TRIM33, UGT1A1, XPA

Column: JHA2-5-333-s001.docx-0-ABCB11
Genes (55): ADGRB3, APC, ATRX, BCL11A, BIRC2, BRIP1, CBR3, CDH1, CDKN2A, CMPK1, CSF3R, CYP2C19, DEK, EGFR, EPHB6, ESR1, EZH2, FBXO7, FLT1, FOXP4, GJB2, H3-3A, HSP90AA1, IL2, IRS2, KAT6A, KMT2A, LRP1B, MAP2K2, MCL1, MMP2, MTR, MYH9, NFKB1, NRAS, PARP1, PDGFRB, PIK3R1, POLD1, PRKDC, PTGS2, RAF1, RHOH, RSPO3, SDHAF2, SH2B3, SLCO1B1, SOCS1, SSX1, TAL1, TET2, TNFAIP3, TRIM37, UGT1A9, XPC

Column: JHA2-5-333-s001.docx-0-ABCC2
Genes (55): ADGRL3, AR, AURKA, BCL11B, BIRC3, BTK, CCDC6, CDH11, CDKN2B, COL1A1, CSMD3, CYP2C9, DHFR, EIF3E, ERBB2, ESR2, EZR, FBXW7, FLT3, FSTL5, GNA11, HCAR1, HSP90AB1, IL21R, ITGA10, KAT6B, KMT2C, LTF, MAP2K4, MDM2, MN1, MTRR, NBN, NFKB2, NRG1, PAX3, PER1, PIK3R2, POLE, PRSS1, PTPN11, RALGDS, RNASEL, RUNX1, SDHB, SH2D1A, SMAD2, SOD2, STAG2, TAS2R38, TFE3, TNFRSF14, TRIP11, UMPS, XPO1

Column: JHA2-5-333-s001.docx-0-ABCC4
Genes (55): AFF1, ARID1A, AURKB, BCL2, BIRC5, BUB1B, CCND1, CDH2, CDKN2C, COL7A1, CTNNA1, CYP2D6, DICER1, ELANE, ERBB3, ETS1, FAH, FCGR3A, FLT4, FUBP1, GNAQ, HFE, IDH1, IL2RA, ITGA9, KDM5C, KMT2D, LTK, MAP3K1, MDM4, MPL, MUC1, NCOA1, NIN, NSD1, PAX5, PGAP3, PIM1, POLH, PSIP1, PTPRD, RARA, RNF2, RUNX1T1, SDHC, SHH, SMAD4, SOS1, STAT3, TBX22, TGFBR1, TNK2, TRRAP, UROD, XRCC1

Column: JHA2-5-333-s001.docx-0-ABL1
Genes (55): AFF3, ARID1B, AURKC, BCL2L1, BLM, CCND2, CDH20, CEBPA, CRBN, CTNNB1, DAXX, DIS3L2, EML4, ERBB4, ETV1, FGFR1, FN1, FZR1, GNAS, HIF1A, IDH2, IL2RB, ITGB2, KDM6A, KRAS, MAF, MAP3K7, MED12, MRE11, MUTYH, NCOA2, NKX2-1, NTRK1, PAX7, PHF6, PKHD1, POT1, PSMB1, PTPRK, RARB, RNF213, RXRA, SDHD, SHOC2, SMARCA4, SOX11, STK11, TCF12, TENT5C, TGFBR2, TOP1, TSC1, USP9X, WDCP, XRCC2

Column: JHA2-5-333-s001.docx-0-ABL2
Genes (55): AKAP9, ARID2, AXIN1, BCL2L2, BLNK, C8orf34, CCNE1, CDH5, CHD7, CREB1, CUL4A, DCC, DKC1, EP300, ERCC1, ETV4, FANCA, FGFR2, FOXA1, G6PD, GPC3, H3C2, IGF1R, IL2RG, ITGB3, KDR, LAMA2, MAFB, MAPK1, MED13, MSH2, MYB, NCOA4, NLRP1, NTRK3, PAX8, PHOX2B, PLAG1, POU5F1, PSMB2, PTPRT, RARG, RNF43, RXRB, SEPTIN9, SLC22A1, SMARCB1, SOX2, STK36, TCF3, TGM7, TP53, TSC2, VHL, YES1

Column: JHA2-5-333-s001.docx-0-ACSL3
Genes (55): AKT1, ARNT, AXIN2, BCL3, BMPR1A, CANT1, CD74, CDK12, CHEK1, CREBBP, CUX1, DDB2, DNMT1, EP400, ERCC2, ETV5, FANCC, FGFR3, FOXL2, GATA1, GRIN2A, HLF, IGF2, IL6ST, ITK, KEAP1, LAMP1, MAGEA1, MAPK8, MEN1, MSH6, MYC, NCOR1, NME1, NUMA1, PBRM1, PIK3C2B, PLCG1, PPARG, PSMB5, RAC1, RB1, ROS1, RXRG, SERPINA1, SLC22A2, SMARCD1, SOX9, SUFU, TCF7L1, THBS1, TPMT, TSHR, WAS, ZMYM3

Column: JHA2-5-333-s001.docx-0-ACVR1B
Genes (55): AKT2, ASXL1, AXL, BCL6, BRAF, CARD11, CD79A, CDK4, CHEK2, CRKL, CYLD, DDIT3, DNMT3A, EPHA3, ERCC3, ETV6, FANCD2, FGFR4, FOXO1, GATA2, GRM8, HMBS, IGF2R, IL7R, JAK1, KIF5B, LCK, MAGI1, MARK1, MET, MST1R, MYCL, NELL2, NOTCH1, NSD2, NUP214, PBX1, PIK3CA, PLEKHG5, PPP2R1A, PSMD1, RAD21, RECQL4, RPS6KA2, SAMD9, SETBP1, SLC25A13, SMARCE1, SPOP, SYK, TCF7L2, TIMP3, TPR, TYK2, ZNF384

Column: JHA2-5-333-s001.docx-0-ACVR2A
Genes (55): AKT3, ATF1, B2M, BCL9, BRCA1, CD79B, CDK6, CHIC2, CRLF2, CYP19A1, DDR1, DOCK8, EPHA7, ERCC4, EWSR1, FANCF, FH, FOXO3, GATA3, GSTP1, HNF1A, IKBKB, ING4, JAK2, KIT, KNL1, LIFR, MALT1, MARK4, MITF, MTAP, MYCN, NF1, NOTCH2, NUP98, PDE4DIP, PIK3CB, PML, PRDM1, PSMD2, RAD50, REL, RPS6KB1, SBDS, SETD2, SLC31A1, SMO, SPRED1, SYNE1, TCL1A, TLR4, TRAF7, U2AF1, WRN, ZNF521

Column: JHA2-5-333-s001.docx-0-ADAMTS20
Genes (54): ALK, ATM, BAP1, BCOR, BRCA2, CASP8, CDA, CDK8, CIC, CRTC1, CYP2A6, DDR2, DPYD, EPHB1, ERCC5, EXT1, FANCG, FLCN, FOXO4, GBA1, GUCY1A2, HOOK3, IKBKE, INPP4B, JAK3, KLF4, LPP, MAML2, MAX, MLH1, MTHFR, MYD88, NF2, NOTCH4, PAK3, PDGFB, PIK3CD, PMS1, PRF1, PTCH1, RAD51C, RET, RRM1, SDC4, SF3B1, SLC34A2, SMUG1, SRC, TAF1, TERT, TLX1, TRIM24, UBR5, WT1
